Paper: PMC11480419
Source: Rummagene, which extracts columns of genes from supplementary tables. Genes are given as human symbols even where the study used another organism, and not in the table's order.

Column: 41598_2024_74862_MOESM1_ESM.docx-1-Gene_symbol
Genes (23): AMFR, ANKRD13A, CKB, DNAJC3, GPS1, HSDL2, HSPA6, KIAA0232, LAMP2, LRRK2, OSBPL11, PARK7, PKN2, POLD1, PPM1G, PPP3CA, PRKAR1A, RPL36, SLC12A6, SND1, STAM2, TOMM40, XIAP
